Paper: PMC13684199
Source: Rummagene, which extracts columns of genes from supplementary tables. Genes are given as human symbols even where the study used another organism, and not in the table's order.

Column: v1.xml-Table_1-Condition
Genes (5): PAH, SMN1, CHDH, G6PD, C4B
